Paper: PMC5363813
Source: Rummagene, which extracts columns of genes from supplementary tables. Genes are given as human symbols even where the study used another organism, and not in the table's order.

Column: pone.0173589.s002.xlsx-Table_A-Unnamed_1
Caption: across all cancer subtypes (including carcinomas, sarcomas, and hematologic malignancies) in a meta-analysis approach (**S2 File**)  Supplementary tables A-D.(XLSX)  Click here for additional data file
Genes (396): A2M, ABCA8, ACACB, ACKR1, ACP1, ACTL6A, ADH1B, ADRB2, ADRM1, AGO2, AHNAK, AIMP2, ANP32E, AOC3, AQP1, ARHGAP15, ASF1B, ASPM, ATAD2, AURKA, AURKB, BANF1, BIRC5, BOP1, BTG2, BUB1, BUB1B, BYSL, C3, C7, CACYBP, CAD, CAPN3, CAV1, CBX7, CCDC69, CCNA2, CCNB1, CCNB2, CCND2, CCNE1, CCNE2, CCNF, CCT3, CCT4, CCT5, CCT6A, CCT7, CD1C, CDC20, CDC25A, CDC25C, CDC45, CDC6, CDCA3, CDCA4, CDCA8, CDK1, CDK16, CDKN3, CDT1, CELF2, CENPA, CENPE, CENPF, CENPI, CENPM, CENPN, CENPU, CEP55, CFD, CHAF1B, CHEK1, CHRDL1, CIAO1, CIRBP, CKAP5, CKS1B, CKS2, CLDN5, CLIC5, CLK4, CLU, CMC2, COL14A1, CPA3, CPSF6, CREBL2, CSE1L, CTPS1, CTSV, CX3CR1, CYC1, CYCS, CYLD, DBF4, DCN, DDX39A, DHCR7, DLGAP5, DNAJC9, DNM1L, DONSON, DSCC1, DTL, DTYMK, E2F1, E2F8, ECT2, EFCAB14, EIF3B, EIF4A3, EIF4EBP1, ELAVL1, ELOC, EMC8, ENO1, ENY2, ERCC6L, ESPL1, EXO1, EXOSC4, EZH2, FANCG, FANCI, FAT4, FBXO5, FCER1A, FEN1, FHL1, FIRRM, FLI1, FMO2, FOXM1, FRY, FRZB, FUCA1, FYCO1, GAPDH, GAS7, GGH, GIMAP6, GINS1, GINS2, GMPS, GPRASP1, GPSM2, GTPBP4, GTSE1, H2AX, H2AZ1, H2AZ2, HDAC2, HDGF, HELLS, HGF, HILPDA, HJURP, HLA-DPB1, HLA-E, HMGA1, HMGB2, HMMR, HNMT, HNRNPAB, HPRT1, HSPD1, HSPE1, IGF1, IGH, IL33, IL6ST, ILF2, IQGAP2, ISCU, ITM2A, JAM2, JCHAIN, JPT1, KAT2B, KCMF1, KCTD12, KIF11, KIF14, KIF15, KIF18A, KIF18B, KIF20A, KIF23, KIF2C, KIF4A, KIFC1, KLF2, KLHL7, KPNA2, LAMA2, LDB2, LHFPL6, LMNB1, LMNB2, LMO2, LMOD1, LPAR6, LSM4, LY86, MAD2L1, MCAM, MCM10, MCM2, MCM3, MCM4, MCM5, MCM6, MCM7, MEF2C, MELK, MEOX1, MFAP4, MIF, MIS18A, MKI67, MLF2, MMRN2, MRPL12, MRPL13, MRPL15, MRPL3, MRPL42, MRPS17, MRTO4, MSH2, MSH6, MTCH2, MTHFD2, MYBL2, MYH11, N4BP2L1, NCAPD2, NCAPG, NCAPG2, NCAPH, NCBP2, NDC80, NEK2, NISCH, NME1, NOLC1, NSD2, NUDT1, NUP155, NUP205, NUP93, NUSAP1, OIP5, ORC6, PAICS, PARPBP, PBK, PCLAF, PCNA, PDCD5, PDSS1, PECAM1, PFDN2, PFDN4, PGK1, PHB1, PIK3IP1, PIK3R1, PIMREG, PKMYT1, PLK1, PLK4, PLSCR4, PNO1, POLD2, POLE2, POP7, PPAT, PPM1G, PPP1R14B, PRC1, PRKDC, PRMT1, PSMA7, PSMB2, PSMB5, PSMC3IP, PSMD11, PSMD12, PSMD14, PSMD2, PSRC1, PTGDS, PTGER4, PTTG1, RACGAP1, RAD51, RAD51AP1, RAD54B, RAD54L, RAI2, RAN, RANBP1, RBM28, RCBTB2, RCC1, RECQL4, RFC2, RFC3, RFC4, RFC5, RGS5, RNASEH1, RNASEH2A, RNFT2, RRM2, RUVBL1, RUVBL2, S1PR1, SAC3D1, SELENOP, SELP, SEMA3G, SEPHS1, SESN1, SF3B3, SH3BGRL, SHCBP1, SHMT2, SKP2, SLC52A2, SLC7A5, SLIT3, SMARCA2, SMC2, SNRPA1, SNRPB, SNRPC, SNRPD1, SNRPE, SNRPF, SNRPG, SNX1, SPAG5, SPARCL1, SPC25, SQLE, SRPK1, SRSF5, SSRP1, STIL, STIP1, STMN1, SVEP1, SYNCRIP, SYNE1, SYNE3, SYNPO, TACC3, TARS1, TEK, TGFBR2, TIMELESS, TK1, TMPO, TMT1A, TNS1, TNS2, TOMM40, TOP2A, TPI1, TPX2, TRIP13, TROAP, TTK, TUBA1B, TUBA1C, TUBB, TUBB3, TUBB4B, TUBG1, TXNIP, TYMS, UBE2C, UBE2S, UNG, VPS13C, VWF, WDR12, XPOT, YWHAQ, YWHAZ, ZCCHC24, ZWILCH, ZWINT

Column: pone.0173589.s002.xlsx-Table_B-Symbol
Genes (338): ABCC1, ABCE1, ACAP1, ACIN1, ADAP2, ADGRL4, AGFG1, AKAP17A, ALDH18A1, ALDH5A1, ANAPC2, AP1G2, AP2M1, APEX1, AQP9, ARFGAP2, ARGLU1, ARHGAP15, ARHGAP26, ARID1A, ASXL1, ATIC, ATP2A3, ATXN7L3B, B4GALT6, BBS1, BCAP29, BCL11A, BCR, BCS1L, BMS1, BZW2, CABIN1, CACTIN, CAD, CALD1, CALR, CAMSAP2, CAPN15, CAVIN3, CCNB1IP1, CCR1, CCT2, CCT3, CCT4, CCT7, CDC27, CDC37, CDK4, CDK5RAP3, CHD1L, CIZ1, CLK2, CLNS1A, CNIH4, CNOT1, COPS7B, COPZ2, CPE, CPM, CPSF7, CPT1A, CR1, CRISPLD2, CTBP1, CTSL, CTSZ, CUL4A, CXXC1, CYP1B1, CYRIA, DCAF15, DDX1, DDX11, DDX17, DDX42, DDX54, DEF6, DENR, DEPTOR, DFFA, DGKA, DHX38, DIDO1, DNAJC3, DNMT3B, DROSHA, EDNRA, EEA1, EHBP1, EHMT2, EIF3D, ENC1, ENTR1, ERG, EVI5, EWSR1, EXTL2, FAF2, FAM193B, FAM216A, FANCL, FARSA, FASN, FBL, FBXO41, FERMT2, FNBP4, FOLR1, FOXN2, FUBP1, FUS, FYB1, FZD1, GANAB, GCN1, GNG12, GPR137B, GUCY1A1, HAUS5, HDAC6, HERC2, HNMT, HNRNPA1, HNRNPA3, HNRNPD, HNRNPDL, HSP90AB1, HSPD1, IARS1, IL1RN, IL6ST, ILF3, IMPDH2, INPP5D, INTS3, IPO4, IQCB1, IQGAP1, IRF3, ISYNA1, KAT2A, KCNQ1, KDELR3, KHDC4, KLHDC3, KMT2B, KPNB1, KRI1, LANCL1, LARP4B, LDHB, LETMD1, LGALS3, LPCAT4, LRBA, LRPPRC, LSM2, LUC7L3, MARCKS, MCCC1, MCM3, MDN1, MED12, METTL17, METTL3, MMS19, MPHOSPH8, MPHOSPH9, MRPS27, MSH2, MTA1, MZF1, NARS2, NASP, NAT10, NFATC2IP, NGLY1, NIPSNAP1, NKTR, NOL11, NOL6, NOLC1, NPIPA1, NPM1, NSUN5, NUCLEOLIN, NUP210, OGT, PA2G4, PABPN1, PAICS, PALLD, PARP1, PBXIP1, PDCD11, PDE4A, PDP1, PEBP1, PFAS, PHC1, PILRB, PIP4K2B, PLAUR, PLOD2, PNN, POLD2, POLDIP3, POLM, POLRMT, PPIC, PPM1G, PRKACB, PRKCSH, PRKDC, PRMT1, PRMT5, PRPF6, PRRC2B, PSD4, PTAFR, PTPRCAP, PUS1, QTRT1, RABGAP1, RBM5, RHOT2, RIN2, RNF220, RNPS1, RPL10A, RPL22, RPL3, RPLP0, RPS2, RPS24, RPS28, RPS3, RPS5, RSAD1, RSL1D1, RXRA, SAFB, SBF1, SCAP, SDC2, SDR39U1, SET, SETD4, SETD5, SETDB1, SF1, SF3B3, SFPQ, SGCB, SIGLEC7, SINHCAF, SLC17A9, SLC2A10, SLC31A1, SMARCD3, SMPDL3A, SNAI2, SNRNP200, SNRNP70, SNRPA, SNU13, SNX7, SOX12, SPG7, SRRM2, SRSF1, SRSF5, SSPN, ST13, STX16, SUGP1, SUGP2, SUPT16H, SV2A, SZT2, TARBP1, TDO2, TEX10, TGOLN2, TMC6, TMEM47, TNFRSF12A, TNPO2, TOM1, TOP1, TRAF5, TRANK1, TRIM28, TRMT1, TTLL5, TUBB, TUG1, TUT4, TWF1, U2AF2, UBA1, UBAP2, UBAP2L, UBE2W, UBTF, UBXN4, UGCG, UNC119B, UPF2, UPF3A, UPP1, USP11, USP21, USP3, USP5, VDR, VPS39, VPS51, VPS72, WASL, WDR59, WDR6, WIPI1, WWTR1, XIAP, YAP1, YLPM1, ZCCHC24, ZDHHC3, ZFC3H1, ZMYM3, ZNF146, ZNF22, ZNF384, ZNF692, ZNHIT6, ZSCAN18

Column: pone.0173589.s002.xlsx-Table_C-Symbol
Genes (412): AAMP, ABI2, ACOT7, ADISSP, ADRM1, AGBL5, AGPAT1, AHCY, AHSA1, AIMP2, ALDH18A1, ALG3, APEX1, ARL2, ARMC6, ASF1B, ASPM, ATAD3A, ATIC, AUNIP, AURKA, AURKB, BANF1, BCL7A, BCS1L, BIRC5, BLM, BLMH, BMS1, BOP1, BRCA1, BUB1, BUB1B, BYSL, CACYBP, CAD, CCDC86, CCKBR, CCNA2, CCNB1, CCNB2, CCNF, CCT2, CCT3, CCT4, CCT5, CCT7, CD320, CDC20, CDC25A, CDC25C, CDC45, CDC6, CDCA3, CDCA4, CDCA8, CDK1, CDK2, CDK4, CDKN3, CDT1, CENPA, CENPE, CENPF, CENPM, CENPN, CENPU, CEP85, CHAF1A, CHAF1B, CHD1L, CHD4, CHEK1, CIAPIN1, CIB2, CKAP5, CKS1B, CKS2, CNOT9, COA7, COPS7B, CPNE1, CPSF4, CSE1L, CSPG4, CSTF2, CTPS1, CUEDC2, DARS2, DBN1, DCTPP1, DDB1, DDX1, DDX10, DDX11, DHFR, DLGAP5, DLL3, DNAJC9, DNMT3A, DNMT3B, DPH2, DRG1, DSCC1, DTL, DVL2, E2F1, EBNA1BP2, EFNA3, EFS, EIF2B4, EIF3B, EIF4EBP1, EIF6, EIPR1, ELAVL1, EMC1, ENTREP3, EPHB4, ERAL1, ERCC6L, ERH, ESPL1, EXO1, EXTL2, FADS2, FANCG, FANCI, FARSA, FBL, FEN1, FGD1, FKBP4, FOXM1, FSD1, FUBP1, GAPDH, GART, GCN1, GEMIN4, GINS1, GINS2, GINS3, GMPS, GOT2, GPSM2, GTF3C4, GTSE1, H2AX, H2AZ1, HDGF, HJURP, HMGA1, HMGB3, HNRNPAB, HSD17B10, HSP90AB1, HSPBP1, HSPD1, IFRD2, ILF2, ILF3, IPO4, IPO5, KATNB1, KDM1A, KIF11, KIF14, KIF15, KIF18B, KIF20A, KIF20B, KIF2C, KIF3C, KIF4A, KIFC1, KLHDC3, LANCL1, LAS1L, LIG1, LIG3, LMNB2, LRRC61, LSM2, LSM4, MACROH2A2, MAD2L1, MAZ, MBD3, MCAM, MCM10, MCM2, MCM3, MCM4, MCM5, MCM6, MCM7, MCRS1, MELK, MIF, MIS18A, MKI67, MLST8, MRPL12, MRPL2, MRPL28, MRPL4, MRTO4, MYBL2, MYL6B, MYO19, NABP2, NASP, NAT10, NCAPD2, NCAPD3, NCAPG, NCAPG2, NCAPH, NEIL3, NEK2, NHP2, NLE1, NME1, NME4, NOC4L, NOLC1, NONO, NOP14, NPM3, NSD2, NT5DC2, NUBP2, NUDC, NUDT1, NUP155, NUP188, NUP205, NUP93, NUSAP1, OIP5, ORC1, OTUB1, PA2G4, PAFAH1B3, PAGR1, PAICS, PAK4, PARP1, PARP2, PCLAF, PDCD11, PES1, PFDN2, PHGDH, PIMREG, PIP5K1A, PKMYT1, PLK1, PLK4, POLA1, POLA2, POLD1, POLD2, POLDIP2, POLE, POLE2, POLQ, POLR2I, PPM1G, PPME1, PPP1R14B, PPP2R1A, PPP2R5D, PPP5C, PRC1, PRIM1, PRKDC, PRMT1, PRMT5, PRPF19, PRPS1, PRR3, PSMB5, PSMC1, PSMD14, PTBP1, PTCD3, PTK7, PTMS, PTOV1, PTTG1, PWP1, PXMP2, PYCR1, RACGAP1, RAD51, RAD54L, RAE1, RALY, RAN, RANBP1, RANGAP1, RBM15B, RCC1, RECQL4, RFC4, RFC5, RITA1, RMND5A, RNASEH2A, RND2, RNFT2, RNPS1, RPP40, RRM1, RRM2, RRP9, RUVBL1, RUVBL2, SAE1, SARS2, SENP3, SEPHS1, SF3B3, SHMT2, SKP2, SLC19A1, SLC25A15, SLC29A1, SLC43A1, SLC5A6, SLC7A5, SMARCB1, SMARCC1, SMARCD1, SMO, SNRNP40, SNRPA, SNRPB, SNRPC, SNRPD1, SNRPE, SNRPF, SPAG5, SPDL1, SRM, SRPK1, SSRP1, STIP1, STMN1, STOML2, SUPT16H, SUV39H1, SV2A, SZRD1, TACC3, TAF6, TARBP2, TCF3, TCOF1, TDP1, TEAD4, TEDC2, TEX10, TGIF2, THOP1, TIMELESS, TIMM17B, TK1, TMEM106C, TMEM132A, TMEM97, TMPO, TOMM34, TOMM40, TOP2A, TPI1, TPX2, TRIM28, TRIP13, TROAP, TSFM, TTLL4, TUBA1B, TUBA1C, TUBB, TUBB3, TUBB4B, TUBG1, TUFM, TULP3, TYMS, UBE2C, UBE2I, UBE2M, UBE2S, USP21, USP39, VARS1, VAX2, VPS72, WDCP, WDHD1, WDR12, WDR74, WDR77, WEE1, WRAP53, ZC4H2, ZNF428, ZWINT
